Paper: PMC8943324
Source: Rummagene, which extracts columns of genes from supplementary tables. Genes are given as human symbols even where the study used another organism, and not in the table's order.

Column: main.nxml--Target
Caption: [99]. Some recent and representative work emphasized on imaging vulnerability plaques are summarized in **Table 2**  Summary of recently published studies on nanoparticles targeting macrophages in imaging of vulnerable plaquesPhagocytosisSurface molecular of macrophagesScavenger receptors (SR-A)SR-AICD36CD44OsteopontinMARCOSR-ACD68
Genes (5): CD44, CD68, MARCO, MSR1, CD36
